Paper: PMC3766266 (part 92 of 105)
Gene lists read by software from the paper's tables and supplementary files (Rummagene). Names were converted to human gene symbols, whatever the organism studied; row order is not kept.

Column: 1476-4598-12-70-S6.xlsx-c2_all_v3_1_symbols_7ARACNE_FAe-Unnamed_501
Genes (140): ABCA2, ACAT1, AGGF1, AGPAT5, AK1, ANGEL1, ANOS1, ANTXR2, APPL2, ARMCX2, ASAH1, ASB7, ATOH1, ATOSB, ATP13A2, ATP5MF, B3GNT7, CABLES1, CALB2, CALU, CAMKMT, CBX4, CCDC141, CCNB1, CD8A, CDSN, CEBPE, CFLAR, CGN, CNIH1, COL1A2, COL26A1, CR2, CTNS, CWH43, CYP4F2, DENND5A, DET1, DNAJB12, DNAJC7, DPY19L2, ECHDC2, ELP1, EMC4, ESRP2, FAM13B, FAM3A, FEV, FIG4, FITM2, GRIA2, GRPEL2, GSR, GSTA2, GTF2H5, HDHD3, HERPUD2, HJURP, HMGB3, HSCB, HSPA5, IP6K1, IRF4, ITGA7, ITGA9, JMJD1C, MAPK1, MAPK9, MFSD6, MKI67, MMD, MNS1, MSRA, MTHFR, MYC, NCAPD3, NDRG1, NEDD4L, NMI, NRM, NUF2, NYNRIN, OPLAH, OR2T5, OR7G2, PABPC1, PCLAF, PDZK1, PERP, PFKP, PKP3, PLXDC2, POLR3K, POU4F2, PRKAR1A, PSMD14, PTBP1, PTGER4, PTPN1, PTPRD, RAB5IF, RAD23B, RDX, RGS16, RHEB, RTCA, SELENOI, SH3BGR, SH3GLB1, SLCO2A1, SMG6, SPATS2L, SRD5A3, ST8SIA4, TBK1, TCF3, TENT2, TESK1, THRA, THSD1, TMED5, TMEM14B, TMEM259, TMEM26, TOMM34, TSPAN31, TTC16, TUB, TUBB4B, UTP14A, VARS1, VSIR, WEE1, WWTR1, ZC3H7A, ZFAND6, ZNF280C, ZNF365, ZNF367, ZWINT

Column: 1476-4598-12-70-S6.xlsx-c2_all_v3_1_symbols_7ARACNE_FAe-Unnamed_502
Genes (139): ACTR2, ADI1, AKR1B1, ALDH1L1, ALDH9A1, ALOX15, ANKLE2, ANOS1, AP3M1, APOBEC1, AREG, ARID4B, ARIH1, ASB16, ATF4, ATG13, ATL3, BBOX1, CA3, CAMKK2, CCDC6, CCDC7, CD38, CDC6, CEP97, CERS4, CFAP119, CKS1B, COIL, COL15A1, COMMD6, CST3, CTBS, CYP3A5, DAD1, DBF4, DBNDD1, DCAF10, DDX19A, DIRAS1, DRAM1, DTD2, EMC7, ERI3, ETS1, FAM131A, FAM32A, FAM53B, FAT4, FGF13, FLT1, FMNL3, FNDC3B, GLTP, HACD3, HAUS1, HEG1, HLA-DOB, HMGA2, HMGCS2, HNRNPU, HOXC9, IER3, IGF2BP2, IL37, IRF1, JUND, KCNN3, KPNB1, KRTAP12-2, LRRC8A, MAFG, MAGIX, MAP3K7, MAPK1IP1L, MCM8, MMP14, MPP1, MSL1, NARS1, NDE1, NUDT5, OGFR, OR5K2, OR7G3, ORAI2, OVOL1, PANK1, PENK, PIGM, PITX2, PLA2G4C, PLD1, PLEKHA8, PLGRKT, PPP1R21, PPP2CA, RHEB, RIF1, RSRC2, SCD, SCPEP1, SELENBP1, SERTAD2, SINHCAF, SLC17A6, SLC19A2, SLC30A5, SLC30A6, SLC39A7, SLC44A2, SLC6A9, SLC7A1, SLC9A2, SRP54, STAT5A, STEAP1B, SUPT16H, SUPT20H, SYNGR1, TCP11L2, TDG, TFRC, TGFBI, TGIF2, TIPARP, TMEFF2, TMEM158, TMEM245, TMEM248, TNFRSF1A, TNFSF9, TRIM4, TRIM6, UNC5C, VCL, WIPI1, XCL1, ZNF711

Column: 1476-4598-12-70-S6.xlsx-c2_all_v3_1_symbols_7ARACNE_FAe-Unnamed_503
Genes (137): ACLY, ADD1, AGFG2, AMMECR1L, ANK3, ANKLE2, ANTXR2, AP3D1, AQP9, ARHGAP6, ARRDC1, ART1, B4GALT6, BZW1, CALU, CASP1, CCDC85C, CCNB2, CCNE1, CCNE2, CD2AP, CD8B, CENPI, CEP15, CGGBP1, CHFR, CHMP1B, CLEC2B, CRYBG2, CX3CR1, DEPTOR, DGAT1, DIAPH3, DNAJA4, DNAJC2, DRD2, DUSP1, DYM, EDEM3, EDNRB, ENDOG, ESX1, FAT1, FLOT2, FRMPD4, FUT8, GALR1, GATA3, GON7, GPM6B, GSN, GTPBP4, H2BC5, HAUS4, HDC, HEATR1, HEXIM1, HILPDA, HMGB4, HOXA3, HOXC11, IL33R, IL36G, IRF2BP1, ITGA6, ITM2C, JPH4, KDM6B, KIF5C, KLF5, KLHL20, LAMA4, LAPTM4B, LPAR4, LRP10, LRRC31, LSM12, LSR, LY86, MISP, MRPS35, MTDH, NCKAP1, NCLN, NFKB1, NPEPL1, NRSN2, NSF, NUBP1, NUDT21, NUSAP1, OAF, OGN, OIP5, OR2A42, OR7A10, PHAX, PITX1, PLA2G4A, POF1B, POGK, PPP2CB, PSME3, PYCR2, RAB3A, RAI1, RCOR3, RPL31, RTN1, SCML1, SCN5A, SLC13A3, SLC35G3, SLC45A4, SNCAIP, SOX4, SSUH2, STAMBPL1, TATDN3, TGS1, THRSP, TK2, TMEM147, TP53BP2, UGGT2, URB2, USP2, USP34, VAV2, WDR36, WWC1, ZC3H12C, ZFP36L2, ZNF445, ZNF587, ZP3, ZSCAN21

Column: 1476-4598-12-70-S6.xlsx-c2_all_v3_1_symbols_7ARACNE_FAe-Unnamed_504
Genes (136): ABCC1, ABCC8, ABHD15, ADAMTS13, AFF2, ANXA2, APOF, ARF3, ARL2, ATOX1, ATP2A2, B4GALT5, BCLAF1, CAB39, CAPRIN1, CCDC120, CDC42EP4, CDK6, CERS4, CHMP2B, CLEC4E, CMIP, COL12A1, COL14A1, COX6C, CSF3R, CYP4B1, CYP4F22, DAD1, DAZAP2, DDC, DDX27, DLG1, DUSP3, ECPAS, EIF5B, ENDOG, ESYT3, ETFA, F3, FKBP10, FN1, FOXF1, FPR2, FUT1, GARIN6, GRAMD1A, GRM6, GSN, HACD3, HSD11B1, IER5, IMPDH1, JAK3, JMJD4, KDELR2, KMT5A, KRT18, LAD1, LGMN, LRRC14, LUM, MACF1, MAPK6, MICOS10, MIF4GD, MRPL13, MSRA, MT2A, NCKAP1, NCOR2, NDRG1, NEDD4, NIPBL, NSD2, NUDT7, NUFIP1, OBI1, OR2T27, OTOF, PAPOLA, PCTP, PDE10A, PDE4B, PDIA2, PEX16, PHB2, PLEKHM2, POFUT4, POLA1, POLR2G, POMK, PRMT1, PRXL2C, PSAT1, RAB25, RANBP1, RAP2B, RCC1, REEP3, RHOG, RHOH, RHOQ, RNF4, ROR1, RPL36, RPS6KA3, RYK, SCMH1, SEC61A2, SEPTIN6, SGPL1, SLC25A1, SLC9D1, SLF1, SRSF11, SRSF3, SRSF8, SYTL1, TANK, TIMP4, TINF2, TMX1, TOMM40, TRIAP1, TRIB1, TTLL12, TXNDC12, TYMS, UBE2Q2, UCK2, VGLL3, VPS26B, ZNF140, ZNF266, ZSWIM9

Column: 1476-4598-12-70-S6.xlsx-c2_all_v3_1_symbols_7ARACNE_FAe-Unnamed_505
Genes (138): ABCB1, ACP2, ANAPC15, ANXA2R, AP2B1, ARF3, ARHGEF25, ARHGEF7, ARMC7, ATP6V0D1, ATP6V1A, BCOR, BEND5, BIN1, BIVM, BOC, BYSL, C14orf93, CACYBP, CANX, CASP4, CBX3, CCR1, CD19, CD8A, CDC6, CDYL, CEBPD, CEP162, CFAP36, COMT, CRYZ, CSTF3, CTPS1, CTSG, DEPTOR, DNMBP, DRD1, DYNLT1, EPB41L4A, EXOSC8, F3, FAM222A, FBLN7, FTH1, GAL3ST1, GALNT11, GATA2, GRM6, H3-3A, HMX2, HNRNPH2, HP1BP3, HUWE1, IL1B, ILF2, INHBA, INSR, IRF2BP2, ITGBL1, KLHL2, KRTAP16-1, LDHD, LHFPL6, LYPD6, LYRM4, MAFF, MAP4, MAPK1IP1L, MED17, MRPS18B, MTFR1, MUC2, MYO1E, NALCN, NDE1, NLN, NQO2, NREP, NRP1, NUCLEOLIN, OR10K2, OR2T35, ORAI1, OSBPL1A, PDE8A, PDLIM1, PDZK1IP1, PGRMC1, PHACTR1, PJA2, PLAT, POLR2B, POP7, PPP2R1A, PRDX1, PTCD3, PTGDS, PTGS2, RHOT1, RIDA, RPL23, RPN1, RPS13, RPS6, RRN3, SCARB1, SFTPC, SLC1A1, SLC4A8, SLC7A5, SNN, SPIC, SPN, STC2, STRN, TCEA3, TFDP1, TLE1, TNC, TNFAIP3, TNFRSF1A, TP73, TRIM3, TTF1, UBC, UBTD1, UCHL3, USP18, VASH2, VSTM2A, WDR76, WNT7A, YARS2, ZFX, ZNF287, ZNF669, ZNF92

Column: 1476-4598-12-70-S6.xlsx-c2_all_v3_1_symbols_7ARACNE_FAe-Unnamed_506
Genes (132): ABHD11, ADGRA2, ADH1C, ALCAM, ANKLE1, AP1G2, ATP2A2, BBX, BHLHE22, C2CD3, C9orf40, CA4, CD163, CETN2, COIL, COL9A1, COPS8, COPS9, CSNK1D, CTBP2, CUL4B, CUL5, CXADR, DDX3X, DKC1, DLD, ELL2, ERBIN, ESPN, EVL, FOXO6, GAS2L1, GBP4, GIT2, GNB5, HAUS1, HDGF, HIBADH, HK2, HMGB2, HOXC4, HOXC6, IER3, INHBC, IP6K1, ISOC1, KCNK13, KCNQ2, KDM1A, KLF5, KRT12, LATS2, LGALS1, LIG4, LNX1, METAP2, METTL21A, MLLT1, MRPS22, MRPS26, MYOCD, NAV1, NDUFA5, NDUFB1, NDUFB11, NECTIN2, NEU1, NIN, NKG7, NKX2-1, NKX3-1, NRBP1, NUDT21, OBI1, OR10K1, OR4A47, PAN2, PANK3, PBK, PCBD1, PDGFC, PIGS, PIGV, PITPNB, PLAUR, PLEKHG4, PPM1M, PRAC1, PRDX4, PRKAR1A, PSMA5, PSMB2, RAD51, RNF220, RPL26L1, RREB1, RUBCNL, RUNX1, SAC3D1, SAMTOR, SCN2B, SCYL1, SEC63, SERPINH1, SHOX, SIDT1, SINHCAF, SLC7A11, SOX18, SP110, SPANXB1, SPIN1, SPOCK2, SSRP1, SUCO, TFPI, TIMM17B, TNFSF8, TRIB3, TRIM8, TRIP12, TSPAN11, VASP, WDHD1, WNT10A, YME1L1, YY1, ZDHHC2, ZFP42, ZMYM4, ZNF516, ZNF593

Column: 1476-4598-12-70-S6.xlsx-c2_all_v3_1_symbols_7ARACNE_FAe-Unnamed_507
Genes (134): APOBEC1, ARHGEF2, ARMCX2, ASIC4, ATG12, CALCOCO2, CAND1, CARHSP1, CBY1, CCDC198, CCDC34, CD47, CD9, CKS2, CNTNAP3, CSRP1, CTSH, DCDC2, DDAH2, DDIAS, DDX27, DLX5, DNAJB1, DNAL1, DOK2, DPYSL3, DRG1, EAF1, EIF1, EIF4B, ELMOD1, ENDOG, EVI5L, EYA2, FDPS, GAS7, GATM, GBP6, GDAP1, GINM1, GNAS, GPR19, GPSM1, GRIK3, GTF3C5, H4C6, HABP4, HAGH, HDAC4, HIPK2, HOGA1, HSD17B7, IL17C, IL27RA, ITGB5, KDM1A, KEAP1, KIF22, KIT, KRT14, KRT79, LEMD3, LIN9, LSS, MAP2, MAP2K2, MAPK4, MC1R, MEPCE, MFF, MFSD2A, MGLL, MPDU1, MSH3, MTM1, MUC16, NAA60, NASP, NEK2, NPTX2, NR2C2, NUCKS1, NUP153, OR4K15, OR6Y1, OTX2, OVOL1, PIKFYVE, PIMREG, PMP22, PPP2CA, PPP2R1B, PUM1, RAB33B, RMND5A, RNASEH1, RNF138, RPL29, RPL37, RWDD3, S100P, SCARB1, SERPINE1, SHISA4, SLC46A3, SLC7A2, SMPD1, SPMIP4, SRRM4, SS18, ST6GAL1, SYNGR1, TBC1D25, TCAP, TCERG1, TGIF1, TIMM8A, TM7SF2, TMEM132A, TMEM165, TMX4, TNNT1, TPTE, TRIM13, TUBGCP3, TYW2, UBE4A, USP19, UTRN, WBP4, WDR90, ZBED3, ZMYND8, ZNF329

Column: 1476-4598-12-70-S6.xlsx-c2_all_v3_1_symbols_7ARACNE_FAe-Unnamed_508
Genes (134): ACTRT2, ADGRG3, AK3, ANG, ANGPTL2, ARHGAP6, ATF4, ATP1B3, AXIN2, B3GALT5, BDP1, BNIP1, BSG, CA9, CASC3, CAT, CCDC175, CCL2, CD55, CDKN3, CDS2, CENPT, CERS2, CHRNG, CLASP2, CRPPA, CRTAP, DDOST, DGKB, DNAJB11, ECE2, EGR1, ELOVL4, EPAS1, FAM111A, FAM168A, FBP1, FBXO32, FBXO44, FKBP1A, FN1, FOXF2, GCA, GFRA2, GNAS, GPR3, GPR33, GPRC5B, GRN, GSE1, GSTCD, HES2, HOMER2, HRAS, HTRA1, ILRUN, INSIG1, KAT6B, KCTD7, KRT85, LANCL1, LRRC58, MC2R, MCM5, MFSD1, MMP3, MRAP, NDUFS3, NOC3L, NUCB2, NUP58, NUP88, OR6K3, OXNAD1, PARP8, PBOV1, PCDH12, PCNA, PCOLCE, PCYT1B, PEA15, PELI1, PGK1, PHB2, PIGL, PLA2G6, PLEC, PMPCB, PNLIPRP1, POLA2, PORCN, POU4F2, PPP1R13L, PSMA3, PSMB4, PTGER3, RAB40B, RAC2, RCAN1, RERG, RHPN2, RIPPLY1, RNF138, RNF26, SAR1A, SCD5, SERINC5, SLBP, SLC25A10, SLC4A1AP, SLC51A, SLC7A11, SMDT1, SNAI1, SORCS2, SPANXC, STX8, SUDS3, SYPL1, TAF9B, TFG, TGS1, TM7SF3, TMEM203, TMEM59, TMPO, TRIM6, TSPAN5, UBA6, WDR12, WDR82, ZNF436, ZNF502, ZNRF4

Column: 1476-4598-12-70-S6.xlsx-c2_all_v3_1_symbols_7ARACNE_FAe-Unnamed_509
Genes (131): ADM2, AKAP1, AKAP6, AMOTL2, ANGPT2, APEX1, APEX2, ARL2, ARPP19, ASAP1, ASPH, ATP2A3, ATRX, BICD1, BRCA1, C14orf132, C6orf120, CBX7, CCNB1IP1, CDK14, CELSR2, CETN2, CHD2, CNN2, COCH, COL4A6, DDX39A, DEGS1, DKK1, DPH6, DRC2, DTNBP1, ELAPOR1, ELOVL5, ELP2, EMILIN2, ENTPD7, FAM241A, FEV, FHL2, FSIP1, GMPS, GPM6B, GRID1, GSAP, GSK3B, HNRNPA1, HTR7, ICAM3, ID2, IFT70A, IGDCC3, IL5RA, INCENP, KIF3B, KIF5C, KRABD3, KYAT3, LBH, LDLR, LGALSL, LIMS1, LY6G6C, LYPD1, MAP2, MARCKSL1, MC3R, MDH1, MRC1, MS4A8, MYB, NAMPT, NDUFB5, NHERF2, NT5E, ODR4, OGN, OPTN, OR2L8, OR2Z1, OSBPL11, P2RY2, PATZ1, PCDH12, PCLAF, PDK1, PEX3, PIGB, PLSCR1, PPP2R5A, PQBP1, PROCR, PRORP, PRR15L, PTBP2, PXDC1, R3HDM1, RAB6C, RASSF10, RFTN1, RGS16, RNF4, RPA2, RPP14, RRP7A, RTN3, SEC23B, SERTAD4, SH3GLB1, SIDT2, SLC10A1, SLC2A6, SLC4A1, SLF1, SLK, SNX10, SYCE2, SYT8, TMEM14A, TMPRSS4, TMX1, TXN, USE1, VAMP7, VDAC2, YWHAH, ZC3H8, ZDHHC23, ZNF22, ZNF260, ZNF521

Column: 1476-4598-12-70-S6.xlsx-c2_all_v3_1_symbols_7ARACNE_FAe-Unnamed_510
Genes (131): ABHD4, ABL1, ABR, ACSL3, AFF2, AK2, AKAP10, ANKRD10, ANXA10, ARMCX1, ATP2A2, ATP5PO, CALD1, CAP2, CBX3, CD28, CFAP96, CLN6, CNOT7, COL1A1, COL24A1, CREG1, CRLS1, CSTPP1, CYCS, DCAF4, DHCR7, DHH, DHRS7, DRD2, DTL, EGR3, EIF3I, ETFRF1, FAM162B, FGFR3, FNBP1, FOXN1, FRY, FRYL, GABRB2, GALNT3, GATB, GDAP1L1, GET3, GSTA1, HECA, HIRIP3, HMG20B, HMGCS1, HSPA4, IFFO2, IL18, ILF2, ING2, ITGA3, IVNS1ABP, JAK3, KAT6A, KCNMB2, KRT17, KRT86, LEPR, LGR5, LPP, MASTL, MC4R, ME1, MLXIPL, MYNN, NUCKS1, NUP153, OR2AK2, OTUB2, OXER1, PASK, PER1, PFKFB3, PFN2, PIK3C2A, PLA2G2E, PLCB1, PLEKHO2, PMPCB, POMT2, POU1F1, PPP2R3A, PPP2R5B, PRKACB, PSD3, PTPRT, RCOR2, REC8, RGS2, RHOBTB3, RXRB, SC5D, SDHAF1, SEC14L5, SEPTIN7, SHMT2, SIK3, SLC35A1, SLX4, SOCS1, SOD1, SP1, SPN, SS18, SWAP70, TBX5, TDG, TENT5B, TIAM1, TINAGL1, TNFRSF14, TNXB, TRA2B, TRIP13, TRMT61A, TTYH1, TUBB8, TWF2, USP10, USP20, VCAN, VWF, ZNF157, ZNF212, ZNF45, ZNF703

Column: 1476-4598-12-70-S6.xlsx-c2_all_v3_1_symbols_7ARACNE_FAe-Unnamed_511
Genes (135): AAMDC, ADAM8, ALAD, ALK, ANXA2R, APH1A, ARIH1, ARPC5L, ARRDC3, ASB6, ASXL2, ATP5MJ, BCL6, BDNF, BTG1, BTRC, C1GALT1C1, C1QTNF1, C1orf226, CALM2, CAND1, CAPRIN1, CC2D2A, CCDC93, CDKN3, CHIC2, CLIC2, CMPK2, COPS2, CPNE1, CTHRC1, DHODH, DMAC2, DNMT1, DPF3, EMP1, ERRFI1, FAM149A, FAM174A, FANCG, FASN, FBXO3, FERMT3, FHL2, FKBP1A, GIPC2, GLG1, GRAP2, H1-0, H2BC21, H4C3, HDAC4, HESX1, HNRNPH1, HSPA9, ICA1, IFITM10, ISOC2, KANK2, KCNE4, LRCH1, LYSMD4, MAN2B1, MC5R, MLX, MMP12, MMP14, MYBL2, NAGA, NDUFA6, NDUFS4, NEUROG2, NMI, NRARP, NRM, NUCKS1, OPHN1, OR2L3, PACSIN2, PARD6A, PDCD6, PDLIM1, PEX3, PHACTR3, PI4KB, PIGT, PLEK, PPP1R12A, PPP1R13B, PPP2R5C, PSMB9, PTPRF, RAB39B, RASL12, RETSAT, RHBG, RPL36AL, RPL38, RPL7, S100A14, SACK1A, SAXO6, SDCCAG8, SEC24C, SLC6A1, SMIM3, SMPD2, SOWAHC, SPATS2L, SRPK1, STX12, STX1A, TAGLN, TEDC2, TET1, TIPIN, TLE4, TM9SF4, TMEM191B, TMEM243, TMEM258, TNFRSF1A, TNFRSF25, TRA2B, TRIM32, TRMT1, TTYH2, UFL1, UMPS, UTP3, VDAC2, VMA12, VPS37D, VSTM4, WLS

Column: 1476-4598-12-70-S6.xlsx-c2_all_v3_1_symbols_7ARACNE_FAe-Unnamed_512
Genes (130): ACAA2, ADSL, AEN, AGO2, APBA3, APLP2, APOE, ARFIP1, ATF1, ATG9A, ATP5F1A, ATXN7, B3GAT1, BAIAP3, BCHE, BNIP3, CASP3, CD80, CD84, CENPA, CENPI, CIB2, CISD1, CKAP5, CKB, CNNM1, COL6A1, COQ6, CTNNBL1, CTNND1, CYGB, CYP51A1, DDI2, DDX23, DDX24, DKK1, DNAJC16, DNAJC6, EGLN3, EIF5B, EPB41L3, EXOSC2, F2RL1, FAM8A1, FNTA, FSHB, GINS4, GNG5, GTF2A2, H2BC5, HELLS, HHEX, HJURP, HMMR, HOXB4, HOXB8, ITGA1, KIF3A, KRT18, LRP10, MAL2, MALL, MARCKSL1, MBTD1, MCF2, MCM3, MKNK1, MMP1, MRAS, MTSS1, MYO1B, N4BP1, NAA20, NAB1, NATD1, NAV2, NNMT, NOG, NOTCH2, NUMB, OR2M2, ORC6, OSBPL1A, OTOG, PAICS, PAK1, PDZRN3, PER1, PNMA1, POGLUT2, POP1, PPP1R13B, PPP2R5D, PPP4C, PRR11, PSMB8, PTGES3, PTPRF, RAP1A, RBM38, REPS2, RERE, RNF2, RPS4Y1, RRP15, SELENOV, SGPL1, SHD, SIX2, SLC22A4, SLC25A10, SLC39A6, SLC46A3, SLC9D1, SMOC2, SOS1, SPC25, SPTAN1, TCAF1, TCEAL9, TFAP2B, TIMM8B, TOR1AIP1, TUBG1, USP54, YAF2, ZEB2, ZIC2, ZNF696, ZNF783

Column: 1476-4598-12-70-S6.xlsx-c2_all_v3_1_symbols_7ARACNE_FAe-Unnamed_513
Genes (134): ACAT1, ACBD5, ADRB2, ALKBH6, ARID1A, ARL6IP1, ASL, ATF2, BIRC5, C19orf33, CBX8, CCDC170, CD180, CD82, CD86, CDC45, CDK2AP1, CDS1, CEBPB, CENPA, CEP76, CHFR, CNTRL, COL18A1, CPA3, CPTP, CREB3L2, CXCL9, CYB561, DDX1, DLG3, DOCK5, DUSP8, EDEM1, EDN1, EFNB2, EFR3A, EHBP1L1, EIF4H, FIGNL1, FMO2, FURIN, FUS, GAS2L2, GDF15, GET3, GIMAP5, GJA1, GNB4, GNL2, GPC4, GRHPR, H1-0, HDGFL1, HNRNPA0, HNRNPH2, HNRNPK, HNRNPUL1, HOXB3, HPN, ID2, IFT27, IFTAP, ITM2B, JADE2, KAZALD1, KCNA10, KCNK10, KCTD20, KHSRP, KLHL21, LEF1, LIMD2, LMO1, LPP, LRP5, LRRC75A, MAD1L1, MAPRE1, MED25, MOSPD3, MRM3, NANOS1, NDUFV3, NMI, NUCB2, NUDT3, NUSAP1, OR2T33, P2RX7, PAPOLA, PCOLCE, PDE12, PHF19, PKD2, PRRC1, PSORS1C1, QPCTL, REM2, RETREG1, RNF41, RTP4, RUNX1, RUSC2, S100B, SCRN1, SIRAL2, SLC36A4, SLF2, SLITRK4, SLK, SPX, STXBP2, SUZ12, SYNE2, SYT10, TAGLN2, TCF20, TCF3, TENM4, TEX30, TNIP2, TOR1AIP1, TPP2, TRIL, TRUB2, UBE2W, USP46, UTP14A, VPS13A, VWF, WASF2, ZNF404, ZSCAN18

Column: 1476-4598-12-70-S6.xlsx-c2_all_v3_1_symbols_7ARACNE_FAe-Unnamed_514
Genes (131): ABCF2, ACSL1, ADK, AGPS, AICDA, ANPEP, APLP2, ARFGAP3, ARG1, ARHGAP1, ART1, ATAD2, ATP6V1F, BDH2, BIN2, CACNG5, CARD16, CCNE2, CD34, CDC25A, CEP112, CHD4, CKB, CLIP4, CMTR2, CNR2, CORO1A, CREG1, CSTB, CTDSPL, CTNNAL1, CYP21A2, DBP, DGCR6, DMRTC2, DSCC1, DUSP3, ECT2, ENC1, EPHB2, FAM120C, FANCI, FBXW8, FNDC3A, GABARAPL1, GRB10, GSC, HMGN3, HSPA9, ICAM2, KCNAB2, KCTD3, KDM6A, KIF22, KLF1, KRT10, KRTAP15-1, LAS1L, LGALSL, LIF, LTA, MAP3K5, MCL1, MLEC, MLN, MRPL40, MRPS28, MRPS6, MT1H, MTPAP, MYO6, NISCH, NPAS2, NT5C1A, NUP37, NUSAP1, OR2M7, PDIA4, PLIN2, POLE3, PPIG, PPP2R5E, PSG7, PSMB11, PSMD14, PTGDS, PTPN22, PTPRF, PYCARD, RAB33A, RAB8B, RABEPK, RACGAP1, RAD51AP1, RASL11B, RFC5, RHOF, RPA2, RPS4X, RPS6KA5, S100A1, SAP30, SCAF4, SENP3, SLC22A12, SLC33A1, SLC5A6, SMIM12, SNRNP200, SP5, SPATS2L, STAC, STING1, TAT, TCF7, TFAP2E, TFE3, TMEM33, TMEM43, TMLHE, TMPRSS3, TRIO, TUBB6, TYMS, UBA1, UGT8, VMP1, ZAP70, ZBTB1, ZFP36L1, ZRANB3

Column: 1476-4598-12-70-S6.xlsx-c2_all_v3_1_symbols_7ARACNE_FAe-Unnamed_515
Genes (134): ACADL, ACAP1, ACYP1, AHCTF1, AHCYL1, AKR7A2, ANGPTL3, ANP32A, ARHGAP21, ASB9, ATG16L2, ATP5IF1, BDNF, CASP3, CD36, CD70, CDON, CHST15, CIDEA, COPZ2, COQ8A, COX11, CRHBP, CTDSPL, DBNDD1, DDHD2, DDIAS, DUSP1, EGR3, EHD1, ELOC, ENO1, EPRS1, ETFRF1, EXOC8, FADS2, FANCI, FBXW7, FFAR4, FKBP9, FOS, FOXL2, GLIPR1, GPR19, GTF2B, H4C16, HAUS3, HPCAL4, HSF4, IRF9, KAT2A, KAT2B, KCNAB1, KDM1B, KLK10, KMT2C, KMT5A, LAPTM4B, LGALS3, LIAT1, LRRC1, LSM3, LTA4H, LY6G6D, LYPD1, MAP6, MATR3, MECOM, MKRN3, MT1H, MUSK, NASP, NFKBIA, NKX2-8, NME3, NMI, NRGN, OR2G6, OTULINL, PAFAH1B2, PCNA, PCNT, PFDN5, PIK3CG, PLXNC1, PMEL, PRKAR1A, PRUNE1, PSAT1, PSMB9, PTCD2, PUS1, RAB27A, RAD23B, RALA, RBMY1F, RFT1, RGS21, RGS7, RP2, SDCBP, SGCB, SINHCAF, SNCA, SORD, SPCS2, STOML1, STRAP, SUMO1, SYNGR3, TBC1D2B, TBL1XR1, TCF21, TENM4, TJP2, TMEM107, TMEM154, TMEM184A, TMEM40, TMEM87B, TOR1A, TRIM21, TRMT13, TYMS, TYR, UBQLN4, UQCR10, USP25, WLS, YKT6, ZBED8, ZFYVE26, ZNF207, ZNF74

Column: 1476-4598-12-70-S6.xlsx-c2_all_v3_1_symbols_7ARACNE_FAe-Unnamed_516
Genes (130): ABCB7, ABCC4, ADGRF1, ADISSP, AIFM1, ANP32E, AP4S1, ARL6IP1, ARLN, ART5, ATP6V1E1, AVPR1A, B3GALT1, CALCA, CANX, CASP7, CAV1, CAVIN3, CCNB1IP1, CD63, CDC25B, CDC42, CEBPB, CENPM, CHCHD3, CISD2, CNTNAP2, CNTNAP4, COL4A1, COL8A1, COMMD7, CPNE9, CSPP1, CSRNP3, CTNNAL1, CTSL, CYBRD1, DCTD, DIXDC1, DKK2, DOCK2, DPF3, ECH1, ECRG4, EGLN1, EHHADH, EIF4H, EXOSC6, EXOSC8, EYA2, FARS2, FGF18, FKBP9, FLI1, FOXL2, GALNT11, GAPDH, GNA12, GPR183, GREM1, GRHL2, GZMM, HAT1, HCFC1R1, HERPUD1, HERPUD2, HNRNPUL1, IL1R1, ITGA4, KDM7A, KIAA1143, KIAA2013, KLHL30, LRRFIP1, LSM3, LTB4R, LUM, NAA38, NIPA1, NODAL, NOP58, OPLAH, OR2A25, OR5B3, OS9, OSGIN2, PAMR1, PBLD, PDHB, PELO, PHPT1, PIGW, POLR2K, PRKCE, PSMF1, PTPN18, RANGAP1, RBBP6, RBM4, RMND5B, RNF4, RNH1, RPL6, SCARA3, SCML1, SGK3, SIRAL1, SLC32A1, SLC38A12, SLC6A3, SLC9A8, SOX15, SPARC, SPTBN1, TCEAL4, TMED5, TMEM50A, TNFAIP3, TOMM20, TRIM36, TSN, USP53, USPL1, VAMP8, VNN1, WDR7, XCL1, ZBTB44, ZNF280D, ZNF426

Column: 1476-4598-12-70-S6.xlsx-c2_all_v3_1_symbols_7ARACNE_FAe-Unnamed_517
Genes (127): ACKR3, ADAMTS15, ADCYAP1, AGL, AGPAT4, BCAP31, BHLHA9, CAPG, CAPN1, CASP3, CAST, CBFA2T3, CCDC30, CCNJ, CCT5, CENPH, CENPO, CEP192, COPS7A, CTBP2, CTSA, DEK, DLX3, DMTF1, DOCK5, DOT1L, ERAP2, ETHE1, FBXW5, FCGR1A, FOXC1, GGCT, GNAL, GOSR2, GRAMD1A, GRSF1, GZMB, HOXD4, HSPH1, HYLS1, IFITM10, INPP5K, KCNE3, KIF23, KLK8, KRT19, KRT8, LTV1, MAP1LC3B, MAP3K20, MCM3, MDH1, MGAT5, MID1IP1, NARF, NCOA5, NDUFA9, NF2, NIPAL3, NR3C1, OLFML3, OPRPN, OR1L6, OR9K2, OSMR, PCOLCE, PDGFC, PHYKPL, PI4K2B, PIK3C2B, PKIA, PKM, PLAGL1, PLAT, PPCDC, PRXL2B, PTGIS, PTPN13, PVR, PWP1, PXDN, RACGAP1, RDM1, REG1A, RGS7BP, RNF126, RPS6, RSL1D1, S100A10, SAMD4A, SDR9C7, SETDB1, SGK1, SLC22A7, SLC25A3, SLC25A41, SLC26A4, SLC2A10, SLC36A1, SLC43A3, SLIT2, SMAD9, SNX30, SPINK6, SPRED1, SPRTN, SRPX, ST3GAL6, STXBP3, SULT1A2, SYNE3, TCF12, TCIM, TEK, TFRC, TMEM164, TOMM70, TRANK1, TRIM27, TRMT112, TTK, TULP4, TXNRD1, UBE2Q1, UCHL3, VWA5A, ZCCHC8

Column: 1476-4598-12-70-S6.xlsx-c2_all_v3_1_symbols_7ARACNE_FAe-Unnamed_518
Genes (128): ACADVL, ACVR1, ADAM19, ADGRA3, AK8, AKR1C1, ALAS1, ALDH1A3, ALDH7A1, ANKRD36B, ANKS6, APOE, ARL11, ARPP19, ASF1B, ATG5, ATL1, ATOX1, ATXN2, BCCIP, CAMK2N1, CAPRIN1, CD302, CDYL, CEBPG, CENPF, CHD2, CHEK1, CNTN4, COA1, CTSD, DDX46, DLK1, DSCC1, ECT2, EFHC2, EFNA4, EMC4, ENTREP3, EPS8L2, ERC1, ERFE, ERLIN1, F11R, FAM171A1, FCGR1A, FH, FOXG1, GABRG3, GGPS1, GOLGA1, GRK1, GSDMD, GSKIP, ILF3, IPO5, JAK1, KDSR, KLHL15, KLHL23, LCOR, LOXL2, LRP12, MAN2C1, MARK3, MBTPS1, MED6, MIA2, MID2, MKRN1, MRPS23, MUTYH, NAP1L2, NCBP1, NDUFB3, NDUFB7, NPEPPS, NQO1, NR2F1, NT5DC2, NUCKS1, NUDT6, OPRD1, OR4Q3, OR5C1, OTUD5, PAFAH1B1, PCGF3, PDE5A, PLAAT1, RAB11B, RABGAP1, RAMP3, RBP1, RILPL2, RPS4X, SCFD1, SEC24D, SEZ6L, SHTN1, SLC1A4, SLC39A11, SLITRK3, SNRNP40, STARD9, STX1A, SUPT16H, SURF2, TCAP, TDP2, TFF1, TMED3, TMEM263, TOP1, TRAPPC2, TRIM54, VRK3, VSX1, XPR1, XXYLT1, ZBTB14, ZC3H15, ZFAND3, ZNF275, ZNF506, ZNF580, ZNF703, ZSCAN32

Column: 1476-4598-12-70-S6.xlsx-c2_all_v3_1_symbols_7ARACNE_FAe-Unnamed_519
Genes (127): ABI3BP, ACO1, ACSL1, AGPAT3, ALDH1A2, ANKRD33B, ANP32B, AP4S1, ASPH, ASPN, BEX4, BLZF1, CACNA1A, CCDC146, CCNA1, CD40, CD74, CDC27, CEP152, CETN3, CLCN2, CLINT1, CORO2A, CPN1, CROT, CRYAB, CXCL3, CXXC1, CYP1A1, CYTH3, DDX17, DDX19B, DMAC2L, DNAAF2, ELOVL4, ELOVL6, FBXO48, G0S2, GFPT2, GNB1, GPN1, GSDMA, GSTP1, GUCY1A1, HACD3, HAND1, HES2, HK2, HOXA1, HOXB4, IL32, KCNH5, KDR, KTN1, LAPTM4A, LHX8, LIFR, LSM14A, LSM4, MRC2, MTUS1, NAA35, NCAPG, NDE1, NDUFS1, NEO1, NID1, NMD3, NME3, OR1K1, OR4M1, OSBPL1A, OXCT1, PARP4, PDIA6, PLD1, POGLUT3, POLR1H, PPIA, PPWD1, PRKACA, PTGR1, PTPRG, PYROXD2, RASD2, RB1CC1, RETREG1, RORA, RPA1, RPL15, RRP1, RTRAF, RWDD3, SDCBP, SERPINF2, SHISAL2A, SLC12A4, SLC35A3, SLC60A1, SMC2, SNX1, SNX29, SP2, SRD5A3, SSBP1, TBC1D31, TERB2, TIAM2, TIMM8B, TIMP2, TLX1, TMEM234, TMEM60, TNFRSF12A, TRIM2, TRIM37, TRPC1, TSPAN8, UBA2, UBE2S, UBQLN2, UPK2, VPS37A, WASHC4, WDR5, XPO4, ZMYND11

Column: 1476-4598-12-70-S6.xlsx-c2_all_v3_1_symbols_7ARACNE_FAe-Unnamed_520
Genes (124): ABCE1, ACADSB, AIMP2, APPBP2, ARHGAP4, ARHGEF7, ATP5PD, ATP6AP2, BCL7C, BTRC, CCN2, CD36, CD40LG, CDH13, CFAP70, CLEC4M, CNIH4, COXFA4L3, DAPK1, DDX42, DLK1, EBAG9, ECI2, ELL, EXOC3L4, EYA1, FABP5, FDFT1, FGF8, FZD4, GARIN1A, GJB6, GLA, GNE, GRIK5, GSE1, H1-4, HCFC1R1, HHEX, HMMR, HSPA1B, HSPD1, ICAM2, ICAM3, ILF3, IMPDH1, KANK1, KIF18A, KIF18B, KIF5B, KIFC2, KLF9, KLHL42, LINGO3, LRP2BP, LRTOMT, LSR, LTB4R2, MATN2, MELK, MEPCE, MFSD12, MIMS1, MRPS18B, N4BP2L1, NCLN, NPL, NPNT, NUDCD2, NUDT7, PIGF, PIGO, PKP3, POFUT1, POGLUT1, POLR1C, PRDX2, PRKACB, PSMC3IP, PTBP1, PTGDR, PTGS2, PTK7, PTPRT, RAB6B, RBFOX2, RBKS, RBM11, RCAN2, RCC1, RHO, RSL1D1, RTCA, SERPINB7, SF3B2, SLC12A5, SLC7A6, SLFN12L, SPON2, SS18, SSBP3, ST3GAL2, SYNRG, TAC1, TBC1D3B, TBCC, TENM2, THUMPD1, TJP1, TMEM163, TNFSF13, TOPBP1, TSLIG1, TSR3, UBAP2L, UBQLN4, VPS72, WNK4, XPC, XRCC6, ZBED3, ZNF565, ZNF638, ZNF670

Column: 1476-4598-12-70-S6.xlsx-c2_all_v3_1_symbols_7ARACNE_FAe-Unnamed_521
Genes (123): AAMDC, ACTG1, APOE, ARHGEF26, ARHGEF28, BCL2, BID, CALB2, CCDC138, CDKN1C, CENPF, CEP20, CEP78, CITED1, CLDN18, CNOT4, CNTNAP3B, CTTN, CYLD, DCUN1D1, DDX5, DLC1, DMAC2L, DNAJC2, DSCC1, DUSP6, EIF3F, FAM76A, FBXW4, FEN1, FGF11, FITM2, FYB2, GLDN, GMPPA, GMPR2, GNAZ, GTPBP4, H4C14, HAUS1, HAUS6, HEATR1, HORMAD2, HRAS, HSPA8, KDELR2, KLF4, LAMC1, LAMC2, LY6D, MAPK1, MAPK7, MAT2B, MATN2, MIEF1, MLX, MSC, MTMR12, NFKBIL1, NID1, NPTX1, NQO1, ODAD2, OR2A5, OR2B3, OSBPL2, PIM3, PIWIL2, PLEKHG4, POLQ, POMK, POU2F1, PPIB, PRKACG, PRKCSH, PRR22, PTBP3, PXDN, RABAC1, RABGAP1, RALB, RALGPS2, RASGRF2, RBKS, RBM4, RFESD, RHOQ, RNF41, RPL27A, SAMD4A, SCD5, SEC24C, SERTAD1, SH3KBP1, SLC2A10, SLC38A3, SMG7, SPDYE2B, SRD5A2, STIP1, STOML2, STX10, STX1A, SYT14, TBC1D8B, TBL1X, TCF21, TGFBR2, TIPIN, TLR7, TMEM201, TMEM259, TMTC1, TNPO1, TOR3A, TRIOBP, TSGA10, UBTF, UBXN6, WIZ, ZCRB1, ZMYND15, ZNF91

Column: 1476-4598-12-70-S6.xlsx-c2_all_v3_1_symbols_7ARACNE_FAe-Unnamed_522
Genes (126): AASDHPPT, ACOX1, ADGRV1, AFG3L2, AKR1B1, ALPL, ANAPC13, ANGPT2, ANKRD44, ANP32A, ARID1A, ARL8B, ASNS, ATF3, BTBD3, C1QBP, C2, CCDC77, CCL4, CCNG2, CDC23, CDCA7L, CENPW, CER1, CFAP91, CNN3, COA7, CXCL6, CYTIP, DENND1B, DNAJB2, DNM3, DRAM1, DZIP3, EIF2B5, ENAH, EPHB2, ERC1, F5, FABP5, FAM107A, FBXO42, FTO, GABARAP, GEN1, GRID1, H2AC25, H3C10, H4C2, HMGB2, HR, HSF1, HSP90AB1, IL32, ITGA10, ITGA3, ITGB4, ITPR2, KCNS3, KISS1R, KLF6, LASP1, LHB, LRIG1, LRPPRC, LTBP2, LYRM4, MAL2, MFSD1, MLEC, MORC3, NBR1, NECTIN4, NOL7, NOL9, NPY2R, NSMCE3, NUP133, OR2J3, PARD3, PEX11B, PFKM, PIAS4, PLA2G12A, PLXNA2, PPIA, PRAG1, PRELP, PRKCZ, PRKG1, PSMC3IP, PTGER4, PTTG1IP, RHOF, RIPPLY3, RNF41, RPS25, RPS6KA5, RYK, RYR2, S100A6, SCN1B, SDCCAG8, SHANK2, SHISAL2B, SLC51B, SLC9B2, SMPD3, SPAG5, SPDEF, STRADA, SYN2, SYNPO2, TCF3, TENM4, TENT5C, TMTC4, TSPAN1, TUFM, ULBP1, USO1, YIPF5, ZDHHC6, ZIC3, ZNF239, ZNF549

Column: 1476-4598-12-70-S6.xlsx-c2_all_v3_1_symbols_7ARACNE_FAe-Unnamed_523
Genes (125): ACSL5, ADIPOQ, AGRN, AP1AR, ARID4A, ARPC1B, ATG12, AVPR1B, BMP7, BTN3A3, CARS1, CCS, CD53, CDC42EP3, CDCA7, CEBPG, CES1, COQ4, CORO2B, COTL1, COX7A2L, CSPP1, CYP51A1, DDX10, DDX27, DEF8, DNAJB9, DTNA, ELMO1, ENOX2, EPB41L5, EXPH5, FAM13C, FAM185A, FEM1B, FIGN, FLAD1, FXYD7, GABARAP, GBE1, GCLC, GEMIN6, GIT2, GMFB, GPD1L, GPD2, GPR107, HDAC3, HLA-DQB1, HLA-G, HMG20B, HMGN2, HNRNPLL, HOXA4, IFNA5, IFRD1, IVD, JARID2, KLF4, KLHL22, LCORL, LHCGR, MACIR, MAL, MCM4, MORF4L2, MTERF3, MTHFD1, MTHFS, MTM1, NAP1L3, NBR1, NELL1, NR3C2, NUP133, NUP43, OCLN, OR14J1, OTOP2, P2RX5, PF4, PLCG1, PMS1, PNISR, PPIE, PPM1M, PRDX3, PRDX5, PSMA4, PTTG1, QKI, RAD54L, RAP2B, RASL11A, RBM34, RBM6, RFC4, RUMY2, SAR1A, SCD, SERINC5, SFN, SIGLEC15, SLC22A15, SLC39A1, SPIN1, SRRM3, ST13, SYTL4, TANK, TGFA, TMPRSS2, TNFRSF9, TRIB3, TSPAN13, TSPAN14, UBE3C, UBXN1, UNC93B1, USP18, VIM, VPS41, WDR4, XRN1, ZHX2

Column: 1476-4598-12-70-S6.xlsx-c2_all_v3_1_symbols_7ARACNE_FAe-Unnamed_524
Genes (122): ABCC8, ACADL, ACOX3, AGFG1, ALG8, ARL4A, ARMCX3, ARNT2, ATF2, ATG12, BCCIP, BLVRB, BRIX1, BTBD3, C4orf46, CAMKK1, CCL5, CCT4, CD74, CDA, CDC25B, CLCF1, CNN3, CNOT4, COPS9, COQ3, CPEB2, CPT1A, CRIP1, CSE1L, DACH1, DDX59, DNAJC12, DNAJC7, DYNLT2B, EFNB3, EFS, EIF4A1, ENTPD4, FFAR4, FOXA2, FSCN1, FSD2, GALR1, GFER, GMPR2, GOLGB1, GPX4, GSPT2, H2AC18, H2AX, H3C10, HCFC2, HNRNPM, IDH1, IL18R1, IP6K2, ITGB5, ITSN2, KDM5C, KIAA0586, KNL1, LARP4, LYAR, LYL1, MARCKSL1, MICAL2, MKKS, MMP2, MRPL22, MRPS25, MS4A8, MXD4, MYL6, NEFM, NHP2, NUDT14, OPA3, OR10C1, OR1C1, OR2A7, OSTC, OTOGL, POLE, PPIB, PPL, PRAG1, PRKCB, PSMD10, PSME2, RAB11FIP3, RAB2B, RAB33A, RBBP7, RBP4, RHOJ, RIPK2, RPS6KA5, SAXO6, SECISBP2L, SLC35B1, SLCO4A1, SPTLC1, SQSTM1, TCEAL1, TEF, TIMM10, TIMM8A, TNFSF12, TRAF3, TRIM13, TTR, UBE2S, UNKL, USF3, USP18, VOPP1, VWA8, WLS, YY1, ZBTB25, ZNF684

Column: 1476-4598-12-70-S6.xlsx-c2_all_v3_1_symbols_7ARACNE_FAe-Unnamed_525
Genes (124): ABCC5, AGXT2, ALDH1A3, ALDH2, AP1S1, ARHGEF9, ATG10, C11orf21, C6orf62, CABLES1, CCDC6, CD79A, CDIN1, CHMP1A, CLDN3, CLEC4A, CLIC6, CXCL2, DHRS13, DTNB, DUSP3, EFNA1, EIF5AL1, EML1, EPB41L5, ERLEC1, EXT1, FAIM, FAM110A, FKBP7, G3BP1, GLCE, GLDN, GMPR, GNAT1, GPC5, HBEGF, HMGN4, HPF1, HS2ST1, IGFBP4, IGFBP5, IGSF10, INTS6L, IP6K1, ITPRID2, KLK3, KRR1, LGALS8, LHX3, LMX1B, LSM5, MBTD1, METTL18, MXI1, NCS1, NFKBIA, NIPAL1, NKX2-1, NT5DC1, NUP210, OR2A2, OR51T1, P3H4, PARP1, PARP12, PBDC1, PCSK6, PCTP, PDIA6, PIK3IP1, PITPNA, PLP1, POLD1, POLQ, PPAT, PPP3CA, PRKCD, PSMD2, PTEN, QPRT, RAD51, RAMP1, RASL10A, RCL1, RELN, RIN2, RMND5B, RPP40, RPS2, RRAS2, SCLY, SF1, SF3A3, SIX1, SLC12A6, SLC1A1, SLC1A3, SLC20A1, SLC27A5, SLC37A4, SNX16, SPIN4, SPON2, SUFU, SYNE2, SYVN1, TAAR1, TATDN3, TBC1D16, TBL1X, TDRD3, TIPIN, TMEM245, TMEM64, TTLL7, UBE2C, UBE2D3, UTRN, WDFY2, WWOX, YIF1A, ZNF445, ZNF721

Column: 1476-4598-12-70-S6.xlsx-c2_all_v3_1_symbols_7ARACNE_FAe-Unnamed_526
Genes (126): ABI1, ADRB2, AMN, ANXA7, ARAF, ARAP2, ARG2, AXIN1, BARD1, BAX, BLOC1S5, BRMS1L, CCDC167, CD248, CDC16, CDC25A, CFC1, CHERP, CHST2, CIDEC, CLDND1, CLNS1A, CPNE4, CXCL16, CYYR1, DBF4, DCAF1, DCBLD2, DTX4, DTYMK, ECH1, ELMO1, EPHX2, FBXO6, FILIP1L, FOXI2, GFM1, GOLGA6B, GPNMB, GPX3, GREB1, H2BC14, HEATR1, HEBP1, HMGB2, HMGB3, HNF1A, HSP90AB1, IFT172, IFT80, IL33R, ING1, INHBB, INPP1, INPP5A, JADE1, KCNA6, KLHL8, KRTAP19-3, LMF2, LTBP1, LYSMD3, MARCKS, MED16, MED28, MET, MICOS13, MKKS, MLLT3, MSH2, MT1E, MTNR1A, MTR, NATD1, NCDN, NCOA1, NIPA2, NOL4, NT5E, OLFML2A, OR51A4, OXSM, PAFAH1B1, PAG1, PEG3, PGK1, PGM1, PIGK, PITPNC1, PLLP, PLPP3, PMEPA1, POMP, PRB4, PRMT2IP, PTPN2, PTPRZ1, RBM19, RFESD, RPS10, RRAGD, SEH1L, SF3B5, SLC1A4, SNX10, SRC, SRM, SSPN, STK39, STK4, TIPIN, TMEM109, TMEM158, TNFAIP3, TRIM28, TTC27, TUBB, TUBB2B, UBE2K, UBE2T, ZC3HAV1, ZNF234, ZNF436, ZNF438, ZNF84, ZRSR2

Column: 1476-4598-12-70-S6.xlsx-c2_all_v3_1_symbols_7ARACNE_FAe-Unnamed_527
Genes (124): ABCC3, ADAM23, AEBP1, AFP, ANKRD17, ARHGAP11A, ARL4A, ARMH3, ASIC4, ATP5MC1, ATP6V1G1, BBX, BGLAP, C21orf91, C2orf68, CD55, CD79B, CDH6, CEACAM6, CENPE, CHEK2, CMA1, CPT1A, CYBRD1, CYP2A6, DDI2, DDIT4, DERA, DIAPH3, DMAC1, DNAJC12, DOCK5, DSCAM, DTX4, EEF1A2, EIF3B, EPHX2, ETHE1, FADD, FASTKD2, FERMT3, GALC, GNS, HDAC6, HEG1, HMGN3, HRAS, HRH1, IFITM3, IGFBP6, IL17D, INHBA, INPP4B, ISLR2, KCNK9, KDM7A, KIF22, LY6G5B, MAMDC2, MARK1, MED24, MMS19, MRPL24, MRPS5, MSH2, MTNR1B, MUSTN1, NDUFS4, OR51A2, PCDH11X, PLEKHD1, POLD3, POLR1D, POLR2A, PON2, PPP1R3D, PRKCQ, PXMP2, RASAL2, RCCD1, RETREG1, RFC2, RIDA, RIMOC1, RO60, RPL24, S100A1, S100A10, SALL1, SCARA3, SCARB2, SCO1, SLAMF6, SLC25A24, SLC25A4, SLC30A7, SLC35D1, SMC2, SNRPD2, SPRING1, STK10, SULT1A1, SYNGR3, TFAP2E, THSD4, TM9SF2, TMF1, TNIP1, TNKS, TOMM20, TOMM34, TRPV1, TUBB2A, UTP20, VEGFA, VEZT, VTA1, VWA5A, YOD1, ZBTB35, ZNF207, ZNF629, ZNF83, ZNF878

Column: 1476-4598-12-70-S6.xlsx-c2_all_v3_1_symbols_7ARACNE_FAe-Unnamed_528
Genes (123): ABCC5, AGO1, AGR2, ALDH9A1, ANK3, APEX2, ARNT2, ASIC1, ATF1, AURKA, BACE1, BAG3, BRCA1, BTLA, BUB1, C2CD2, C2CD4A, CALB1, CARNMT1, CASQ2, CCN2, CD44, CD81, CDK19, CKAP4, CKLF, CKM, CTBS, CTNNBL1, CYP27B1, CYREN, DARS2, DCBLD1, DCTN5, DMGDH, DNAJA4, DOCK5, DOT1L, DRC9, DYNC2I1, EDN1, EIF3A, EIF5, EPB41L4A, EPX, ERP29, ETS2, ETV4, ETV7, GPX4, GRIA3, GTF3A, H2AC6, HECTD2, HEPACAM, HSPE1, IKBKE, IL2, KLC1, KNL1, KNTC1, KPNA5, KRIT1, LETMD1, LYPLAL1, MAPK3, MED7, MROH1, MRPL24, MTCH2, MTF2, NDUFB6, NDUFC2, NMB, NPEPPS, OR2T2, PARP2, PBX1, PCDH9, PELP1, PEX14, PIK3C2G, PPM1M, PPP1R17, PRCP, PRKCSH, PRKCZ, PRMT1, RAC2, RELN, RGS19, RGS3, RNPS1, ROR1, RPL37A, SANBR, SGO1, SGTB, SH3GL1, SIT1, SLIT2, SMAD6, SMCO4, SNAPC1, SORL1, SSR1, SUSD6, SWSAP1, SYTL2, TBL1X, TMED10, TNFSF15, TOX3, TPBG, TRAF1, TRIM36, UPP1, USHBP1, VWA5A, WNT7A, ZNF518A, ZNF655, ZNF750
